Paper: PMC11109305
Gene lists read by software from the paper's tables and supplementary files (Rummagene). Names were converted to human gene symbols, whatever the organism studied; row order is not kept.

Column: main.nxml-Table_3-Factor
Genes (6): ATP5PF F2 F3 F5 F7 F8
